Gene lists read by software from the paper's tables and supplementary files (Rummagene). Names were converted to human gene symbols, whatever the organism studied; row order is not kept.

Genes (22): ATP5F1A, CYC1, DNMT1, DNMT3A, DNMT3B, HK1, IDH2, IDH3A, MDH2, MT-CO3, NDUFA10, NDUFS1, OGDH, PFKM, PKM, RPLP0, SDHA, SDHB, SDHD, TET1, TET2, TET3
Column: DataSheet1.docx-0-Gene_name
Caption: Click here for additional data file

Paper: PMC9061993
